Paper: PMC5112703
Gene lists read by software from the paper's tables and supplementary files (Rummagene). Names were converted to human gene symbols, whatever the organism studied; row order is not kept.

Column: 12943_2016_554_MOESM3_ESM.csv--mRNA
Genes (761): SORT1, TPM2, NR4A2, TFAP2A, ANGEL2, NRAS, NUP160, AEN, RBM14, ATG7, NDUFB5, SNX22, NECTIN3, ADAM9, C17orf58, PDGFC, DBNL, PTPRF, ITGA5, CLINT1, CARD10, PARP12, AKAP11, ABHD6, MCUB, DAAM2, PHLDB1, EIF4ENIF1, ENC1, PRDM8, MYO1B, SNTB1, ADD1, PSMD5, GPD1L, PARP1, POLE3, ATP5MG, EDN1, PRMT6, DUSP22, SLC22A23, YIPF3, ACADM, LRRFIP1, TYW1, TRIM8, CREBZF, MRS2, GK5, PLD1, CCDC91, CDKN2C, PPM1D, PAWR, AP1S2, TMEM117, FOXD1, AIRIM, STK32A, IER2, AIFM1, ZFAND3, SERTAD4, TRAK2, WNK4, RO60, WDR5, WBP2, CLCC1, NEDD4, APOLD1, FAM89A, ITGA2, ULK1, FAM174B, RHOJ, ATP6V0A2, HSPA9, DCTN5, CPE, ATP6V1C1, NPL, TMOD3, CDS2, NOTCH1, VPS33B, PXDN, TSPAN14, ID3, ZBTB4, SNX30, TNFRSF11B, DKK3, SRPX2, TIMP3, FAM114A1, MAFF, BMPR2, MFAP3, F3, ANKRD46, SPOCK1, RETSAT, VPS29, ANP32B, ZNF618, GAS2L3, TMEM183A, ASCC1, CLN5, ZFC3H1, IFITM3, ZCCHC9, RAB35, PPM1H, EDNRB, SKIC8, ZNF280B, SDC4, TMEM64, SLIT2, RIN2, RNF7, KLC1, SEC23A, OPTN, ST6GAL1, NNT, PBX3, STOM, ATP6V1B2, MICB, IGF2BP2, LIMK2, RABGAP1, SLC41A2, RAI14, DDAH1, EPS8, BRMS1, CRY2, SOD2, RAVER2, RETREG2, VIRMA, AGPS, C1orf52, PTPRK, ST8SIA1, SLC11A2, TNIP1, CCNB1, TAF5, PALLD, TMX3, TMC6, PITPNC1, PPIC, GGA2, FBXO33, GM2A, PLAU, GULP1, CCL28, CHD7, MAP3K11, MRPS17, MYL6, PAXIP1, MAPK6, PEX1, ERLIN1, ELOVL4, FEZ2, COL8A1, CHD1, BNIP2, PMAIP1, DUSP1, PPARGC1A, TSPO, PKP4, G3BP1, PKIA, CLCF1, RNF144B, RBMS1, IER5L, THY1, WDR41, TTLL4, CDC37, TBC1D23, TXNDC12, CHIC2, RRM1, PPM1A, ATP6AP1, GPHRB, LHFPL2, PIK3CD, DYNC1LI2, OSMR, ROPN1, QKI, EFNB2, SYS1, AFAP1, QPRT, WDR12, PIGA, UBE2D4, CAPZB, SGK3, ELL2, RAB22A, C5orf15, SIRT5, SPIN1, TBX2, IRS2, CRCP, PRR13, IRF1, SPDL1, IFT20, P2RX7, MAP1B, ROBO3, KLF6, LRGUK, RAE1, SNX8, MRPL17, TMEM94, CCNA2, EXT1, PXYLP1, FCF1, PDXDC1, WHR1, IMPDH1, GFOD1, SLC38A1, PSME2, IL6R, LTBP2, PDE1C, SCARB1, PTPRG, TESK2, RBMX, PAFAH1B2, TMEM150A, SLC16A10, PSMG1, RBMS2, FOXJ2, IRAK2, SSBP2, STAM, SPRING1, DYNLT1, RPL34, ATP1B1, TIMM23, AP3M2, FLNB, RAB23, MEX3D, STXBP6, RTKN, CDH13, COL4A1, ZNF282, BCAT1, ALG6, EEF2K, HSD17B7, STIL, VPS41, ING2, LASP1, FRS3, MYCBP2, TGFBI, BDNF, SOX13, CREB3L2, ANKRD13A, SLC2A12, GXYLT1, SLC35F6, FSTL1, DSTYK, TRPM1, CALM1, CENPB, EPB41L3, CLIP4, ADAMTS6, BIN1, VOPP1, MMD, ME2, EIF2AK1, LIMCH1, NUP93, ADAM19, GYG2, THAP1, PHACTR2, CCNY, GLA, DYM, ID1, FAT3, COL5A1, MRPS33, LDLRAD3, MCL1, CELSR2, CANT1, ITGB1, AFF4, MRPL23, TGFBR3, ACAD11, APCDD1L, SETDB2, VCF1, TACC1, PIK3CB, RGS17, COL1A1, EID2, PABIR2, MRPS25, MYO5A, BCAS4, HS3ST3A1, GLIPR1, CROT, LARP6, ARL4C, RUNX2, ATXN1, SLC1A4, RPL26, THBS1, NDUFA12, TGFBR2, HBP1, HRK, PLEKHH3, GNPTAB, SCHIP1, TFDP2, BMP2, CAPN3, HMGB1, ITSN1, SNX2, RIT1, TM4SF1, PPT2, SLC24A5, DDX60, CD70, EBPL, CDR2L, MAP4K4, UBE2E3, USP34, TAGLN2, DHFR2, ZCCHC14, GREM1, LUZP1, TSHZ1, DIAPH3, CBR4, CEP350, AMDHD2, HDAC1, FOXP1, CREG1, PFKP, ICAM1, BAMBI, MAP3K1, USP3, TOMM20, KCNG1, ATOX1, EPHB4, DPF2, DCBLD1, TTC39C, MDFIC, STX3, PSMD3, SPCS3, INPP4B, NARS1, E2F7, PRR11, ISY1, DPY19L4, ARHGEF18, TMTC3, RNF220, PFDN6, TMEM87B, FAM177A1, TPM1, RAB27A, SERINC3, DIPK1B, PRKAA1, TNFAIP1, MLLT6, CCDC102A, GPR161, EIF4E2, CCS, SLC7A1, AGPAT5, UBL3, TP53INP2, FRMD6, RNF115, POM121C, CLIC4, SKP1, RADX, B4GALT5, TGOLN2, TAF13, CDC42, ROPN1B, NFIX, GPR137B, TICAM2, MAN2A1, SLC25A4, OGFRL1, CCT6A, QSOX1, GTF2E2, SEL1L3, MTDH, FBXO11, DSTN, NDC1, PHF2, WDCP, RNF24, TBX3, SLC16A6, RAB17, UBE2O, TMEM123, TOR1B, RRAS2, POLR1D, HOXB8, RNF123, PDE5A, FAM53C, EIF2AK2, ARRDC3, ARHGEF6, HACD3, NHLRC3, PPM1F, BCL3, HIF1A, VCL, MBP, SH3RF1, WDR44, ZC3H12A, RBM38, IRF9, DUSP16, CEP135, SCD, TNFRSF12A, IRX5, PLEKHO1, RTN4, SFT2D1, FASTKD4, GNAI2, STX6, MMGT1, EFR3A, CPEB1, TCEAL4, PAQR4, MYLK, ENOSF1, ZNF20, PON2, RIMKLB, IL7R, BCL2, OXA1L, CCDC43, EZH2, SLC25A22, HPS4, GK, DNAJA4, PDLIM1, LIF, TTPAL, UHRF2, WSB2, PLOD3, TMEM168, HACD1, PFKM, PDK3, UBR2, IL1A, CYP1B1, H2AJ, HES1, TCF4, ARL6IP6, NCKAP1, HBEGF, CYB561, RAD23B, VEGFC, RPUSD3, HSPA5, COL12A1, SLC35A4, PLEKHF2, OSTM1, TYSND1, PTPRM, HEG1, COMMD5, TCF12, ALDH16A1, UBR1, ZNFX1, ZFYVE16, SLC25A44, SLC37A3, DPYSL3, TLNRD1, COL5A2, IRF4, TBC1D16, PTGR3, SPARC, EPS15, PLEKHA1, NUP88, ZNF827, SENP2, STC1, NDUFB10, ATP5MC1, CRIM1, BRI3BP, DNMT1, SGCD, SRRD, FOXC1, FHIP1B, CA12, CAV2, MMP8, HNRNPA1, PARP10, HSPBAP1, CRISPLD2, ATF2, CLDN12, GHR, MRPL30, ANKRD1, QDPR, RASA1, TXNDC5, TFIP11, FAF2, THBS2, SFT2D2, ZNF689, MRPL35, LAMC1, C5orf22, GBP1, MYL12A, ANXA1, DCLRE1C, FZD3, UBE2J1, HOXB2, FOXN2, SOX9, IL32, VPS18, SHTN1, TMEM268, P4HA2, GNG7, AMMECR1L, PIP4P2, ZEB2, DNAJC24, CDK9, HACL1, SERPINE1, ARF4, LIN28B, COL6A2, GNG2, ETFDH, CHKA, MPHOSPH9, ITPKB, ZNF74, TPCN2, TBPL1, DNAJB12, KCTD9, HDDC2, RNF14, CSDE1, CYBRD1, SDHC, MIER1, STAT5A, PARL, SLC25A15, CLP1, CDKN1B, DNAJC10, HELZ, TIPARP, POFUT4, PKNOX2, IFIT2, SLC19A1, RRAGC, RPL23A, GPRC5A, PFN2, PSMD7, PDHA1, PDE4B, TNFRSF19, PGM3, PPP1R3D, ARPC1A, TCTN1, ZNF697, ARHGEF10, FKBP14, SEMA6A, VKORC1L1, CDK6, S100A16, SLC10A3, RHOQ, ZC3H12C, OLFML2A, MED20, SIRPA, SLC22A4, TRIO, NEDD4L, TYW1B, COPS8, PANK2, TSPAN5, SOX10, FNTB, AXL, KHDRBS3, LINGO1, FOSL1, DDX56, BRPF3, PLEKHH1, SH2B1, NNMT, GOLGA7B, PPP6C, IFITM2, RANBP10, SLC2A1, PAPPA, RAB5B, ATP6V0E2, RRAGD, NETO2, ADD3, ANGPT1, TRIM2, HIC2, IL1B, DPH3, FN1, RBM23, JUN, STK25, NEURL1B, ANTXR2, NCALD, SLC31A1, ZHX3, MTMR9, PREPL, NHP2, ANXA5, NRP1, S100PBP, MLX, KIF20A, BRD2, BCL10, ANKIB1, UGCG, POLQ, PROS1, PAQR8, DTWD1, RUSC1, IGFBP3, COL13A1, TBC1D14, SNX10, MRPL51, LRRC14, PILRB, C1orf198, ANG, TATDN3, E2F2, ZNF419, E2F3, RPL17, KCTD15, GABPB2, RRP15, ST3GAL6, LRRC40, CSNK1D, PPP3CA, TAX1BP1, MPP4

Column: 12943_2016_554_MOESM4_ESM.docx-0-Gene
Genes (6): CDK6, LIN28B, RUNX2, TGFBR2, PDGFC, COL4A1

Column: 12943_2016_554_MOESM4_ESM.docx-1-Gene_Symbol
Genes (8): FOXD1, TCF4, CAPN3, NRP1, MBP, HPS4, AXL, GYG2
